Gene lists read by software from the paper's tables and supplementary files (Rummagene). Names were converted to human gene symbols, whatever the organism studied; row order is not kept.

Genes (10): ATP5PF F10 F11 F12 F2 F3 F5 F7 F8 F9
Column: main.nxml-Table_5-Function

Paper: PMC11408812
